Paper: PMC9627674
Source: Rummagene, which extracts columns of genes from supplementary tables. Genes are given as human symbols even where the study used another organism, and not in the table's order.

Column: EMBJ-41-e111338-s005.xlsx-Dataset_EV1_CRISPRi_library_gRN-Gene
Caption: against 49 TFs exhibiting transcriptional enrichment and/or high abundance in tip progenitor cells (Fig **EV1**)  Dataset EV1  Click here for additional data file
Genes (52): ARID3B, ARID5B, BMAL2, COPA, CTNNB1, CUX1, E2F1, E2F2, E2F8, EED, EIF3A, ESR2, ETS2, ETV4, ETV5, FOXA1, FOXA2, FOXM1, FOXP1, FOXP4, GATA6, GRHL2, HDGF, HIF1A, HMGA1, HMGA2, HNF1B, HNF4A, IRF1, IRF6, MEIS2, MSX2, MYBL2, MYC, MYCN, MYRF, NFE2L3, NPAS2, PLK1, POU2F1, PRDM15, PRDM16, PRPF8, RFX1, SOX2, SOX9, SUZ12, TGIF1, YAP1, ZBTB7B, ZFHX3, ZNF219

Column: EMBJ-41-e111338-s009.xlsx-SOX2_KD-Unnamed_0
Caption: in organoid line 13393 with an overlap of only 20 genes (including SOX2) (Fig **EV3**)  Dataset EV3  Click here for additional data file
Genes (20): AREG, CAPN6, DMBT1, GC, HIP1, HMGCS2, KCNJ16, LRRC31, NMUR2, NPL, OLFM4, PALM3, PGC, PRSS1, PRSS2, RAB42, SHISA6, SLC6A19, SOX2, TTR

Column: EMBJ-41-e111338-s009.xlsx-SOX9_KD-Unnamed_0
Caption: in organoid line 13393 with an overlap of only 20 genes (including SOX2) (Fig **EV3**)  Dataset EV3  Click here for additional data file
Genes (450): A4GNT, AADAC, AADAT, ABCA7, ABCG1, ABCG2, ACE2, ACER2, ACKR4, ACOX2, ACSS2, ADAM19, ADAMTS14, ADCY1, ADH1C, ADH7, ADTRP, AHNAK, AIF1L, AK8, AKR1B10, AKR1B15, AKR1C1, AKR1C2, AKR1C3, AKR7A3, ALB, ALDH3A1, AMIGO2, AMOTL1, ANGPTL2, ANKRD18B, ANKRD31, ANKRD40CL, ANLN, ANO7, APOL1, AQP5, ARHGAP33, ARHGAP40, ARHGEF19, ARNT2, ASAH2, ASIC1, ASPM, ATP10B, ATP2A3, ATP2B4, B3GNT6, B3GNT7, BASP1, BCAS1, BCL2, BEX1, BICD1, BLACAT1, BMP2, BNIP5, BRCA2, C7, CADM1, CALD1, CAP2, CAPN6, CAPN9, CASR, CCDC198, CCDC74A, CCK, CCKAR, CCL26, CCL28, CD44, CD96, CDC42EP3, CDC42EP5, CEACAM5, CEACAM6, CEBPA, CENPE, CENPF, CEP170, CES2, CFTR, CHST10, CHST14, CHST3, CHST5, CIDEC, CIMIP2C, CIT, CLCN4, CLDN2, CLIC3, CLRN3, CNTLN, COCH, COL4A1, COLGALT2, COXFA4L3, CPM, CPNE2, CREB3L3, CRYBG2, CSGALNACT1, CWC27, CXCL11, CXCL17, CXCR4, CYP2C18, CYP2C19, CYP2C9, CYP3A5, CYP4F12, CYP4F3, CYSTM1, DACT2, DAPK2, DBR1, DCHS2, DGAT2, DIPK1A, DKK4, DMD, DPYSL2, DTX3, DUOX2, DUOXA2, DYNC2H1, DZIP1L, E2F8, EBF4, EEF1A2, EFNA2, EMB, ENTPD5, ENTPD8, EPHX4, EPS8L1, ERICH3, ESPL1, ESPN, ETV4, ETV5, EVA1A, EVA1C, EVC2, FABP1, FAHD2B, FAIM2, FAM177B, FAM20A, FBP1, FBXO6, FBXW10, FCGBP, FJX1, FLNA, FRMD6, FSD1L, FSIP2, FSTL3, FUOM, FUT9, FYN, GC, GCKR, GCLC, GDA, GDF9, GDPD2, GDPD5, GIPR, GJC1, GKN1, GKN2, GLIS3, GLP1R, GLTPD2, GPA33, GPAT3, GPC4, GPD1, GPER1, GPT, GSDMB, GSTA1, H1-2, H2AC6, H4C8, HCN4, HHLA2, HIP1, HIVEP2, HMGB2, HMGB3, HMOX1, HPGD, HR, HSD17B11, HSD17B2, HSPA2, HSPB1, HYAL1, ID1, IFT56, IGSF9, IL17RE, IL18R1, IL1B, IL1R2, IL32, ITIH2, ITPKA, IYD, JAML, KCNJ16, KIF11, KIF14, KIF15, KIF20A, KITLG, KLC4, KLF2, KPNA7, KRT20, KRT7, LBH, LDB2, LDHD, LGALS4, LGALS9, LGALS9B, LGALS9C, LGI2, LGR5, LMNB1, LRP8, LRRC4, LRRC66, LTK, LYPD1, LYPD6B, MAL, MAML2, MAP7D2, MATN2, MCC, MCOLN2, MCOLN3, MDK, ME1, MGAM, MGAM2, MGLL, MMP28, MSLN, MTSS1, MTTP, MUC13, MUC3A, MUC5AC, MUC6, MUCL3, MXD1, MYBPC1, MYCN, MYEOV, MYO1A, NAV2, NCAM1, NDRG1, NEK2, NELL1, NIN, NLGN1, NPL, NPTX1, NR1H3, NR1I2, NRG1, NUF2, NUP210, OAS1, OASL, OLFM4, ORM1, OSGIN1, OSR1, P2RX6, PALD1, PARP12, PCYT1B, PDE5A, PEG10, PHC1, PHGDH, PHGR1, PHYHIPL, PID1, PIF1, PIM1, PKIB, PLA2G10, PLA2G2A, PLA2G4F, PLAC8, PLAT, PLEKHB1, PLIN2, PLK4, PLXNB3, PLXND1, PNLIPRP3, PPARG, PRKACB, PRKD1, PRR15, PRSS1, PRSS2, PRSS3, PRTG, PSAPL1, PSCA, PTAFR, PTCH1, PTGIS, PTGR1, PTK7, PTPN13, PTPN22, PTPRH, PTPRZ1, RAB37, RAB42, RAB7B, RANBP17, RAP1GAP, RASGRP3, RASSF5, RDH12, REEP6, RGS5, RHOJ, RHOV, RILP, RNF152, ROR1, RTKN2, S100P, SACS, SALL2, SCARF1, SCN7A, SDCBP2, SDR16C5, SECTM1, SEMA3E, SERPINA1, SERPINB7, SERTAD4, SH3TC2, SHH, SHISA2, SHISA6, SIGLEC15, SIPA1L2, SLC10A1, SLC12A2, SLC15A1, SLC16A10, SLC19A3, SLC22A15, SLC22A3, SLC38A11, SLC45A3, SLC45A4, SLC67A1, SLC7A8, SLCO2B1, SMIM32, SMIM5, SMPD3, SMPDL3A, SMTNL2, SOBP, SOD3, SOSTDC1, SOX8, SPEF2, SPIN4, SPINK4, SPON2, SPTSSB, SRPX, ST3GAL4, STARD13, STARD8, STC1, STS, STYK1, SULT1C2, SYNPO, SYNPR, SYT16, SYTL2, TACC1, TAFA5, TAGLN, TFF1, TFPI, TICRR, TINAG, TLCD2, TM6SF2, TMEM150B, TMEM171, TMEM238L, TMEM37, TMEM45B, TMEM54, TMOD1, TMPRSS5, TNFRSF19, TNS4, TOP2A, TPPP3, TRIL, TRIM29, TRIM31, TRPV3, TTC22, TTC39A, TUBB2A, UGT1A1, UGT2B15, UNC5B, USP2, VCAN, VILL, VNN2, VSIG2, VSIR, VWA7, VWCE, WWC3, ZBTB7C, ZC2HC1A, ZNF48, ZNRF3

Column: EMBJ-41-e111338-s015.xlsx-ETVs_double_KD_DE_gene_list-Unnamed_0
Caption: of gRNAs; these were predominantly related to cell proliferation (Fig EV5E and F; Dataset **EV7**)  Dataset EV7  Click here for additional data file
Genes (40): ADTRP, AQP5, BIRC3, BIRC5, BUB1B, CDC20, CENPE, COL28A1, COL4A2, CXCL5, DNAH5, ETV4, ETV5, HDAC9, HPDL, INPP4B, KYNU, LCN2, LFNG, LMNB1, MCM2, MUC6, NT5DC2, NUP210, PDZK1IP1, PFAS, PI3, PLAU, PLK1, RGS5, SAA1, SAPCD2, SCN7A, SHISA2, SLC1A3, TACR3, TCN1, TNS4, VNN1, WSCD1

Column: EMBJ-41-e111338-s008.xlsx-qPCR_primers-qPCR_primers
Caption: was subsequently checked by next‐generation sequencing (NGS). Primer sequences used are listed in Dataset **EV8**  Dataset EV8  Click here for additional data file
Genes (11): ACTB, ARID5B, CFTR, ETV4, ETV5, IRF6, MYBL2, MYCN, SOX2, SOX9, ZBTB7B

Column: EMBJ-41-e111338-s008.xlsx-gRNA_sequences-gRNA_sequences
Caption: was subsequently checked by next‐generation sequencing (NGS). Primer sequences used are listed in Dataset **EV8**  Dataset EV8  Click here for additional data file
Genes (8): ARID5B, ETV4, ETV5, IRF6, MYBL2, SOX2, SOX9, ZBTB7B
